Paper: PMC11172913
Gene lists read by software from the paper's tables and supplementary files (Rummagene). Names were converted to human gene symbols, whatever the organism studied; row order is not kept.

Column: ijms-25-06092.nxml-Table_2-Target_Antigen
Genes (9): CD14, CD4, CD40, CD69, CD80, CD83, CD86, CD8A, NCAM1
